Paper: PMC6882287
Gene lists read by software from the paper's tables and supplementary files (Rummagene). Names were converted to human gene symbols, whatever the organism studied; row order is not kept.

Column: fgene-10-01054.nxml--Gene_name
Caption: MRS. This means that the model can effectively find the genes associated with cancer. **Table 2**  Detailed analysis of the differentially expressed genes in PHD datasetCTNNB1ERBB2CDH1TGFBR2CDK4EPCAMGNASERBB3CEACAM5MAP2K2
Genes (10): ERBB3, TGFBR2, EPCAM, GNAS, CDK4, ERBB2, CEACAM5, MAP2K2, CTNNB1, CDH1
